Paper: PMC9254462 (part 1 of 3)
Source: Rummagene, which extracts columns of genes from supplementary tables. Genes are given as human symbols even where the study used another organism, and not in the table's order.

Column: ijbsv18p3621s2.xlsx-769P_DEGs_FC_0_p_0_05-gene_name
Caption: Supplementary data - RNA-seq DEGs and GO analysis  Click here for additional data file
Genes (2204): AASDHPPT, ABCA3, ABCB9, ABCC5, ABHD17C, ABHD18, ABHD2, ABHD3, ABR, ABTB3, ACADM, ACBD5, ACE2, ACLY, ACO1, ACO2, ACOX3, ACSM5, ACTMAP, ACTR10, ACVR1B, ACVR2B, ACY3, ADAM12, ADAM15, ADAM22, ADAMTS1, ADAMTS6, ADAR, ADCK2, ADCY3, ADCY6, ADCY9, ADD3, ADGRG1, ADGRG5, ADPRHL1, ADRA2C, ADSS2, AFAP1, AFDN, AFF1, AFG3L2, AFMID, AGBL2, AGBL5, AGFG1, AGO2, AGO3, AGPAT5, AHR, AHSA1, AJUBA, AKAP5, AKIRIN1, AKT1, AKT1S1, ALCAM, ALDH2, ALDH3B1, ALG5, ALG9, ALKBH7, ALPK2, AMBP, AMER1, AMIGO2, AMN, AMOT, AMZ2, ANAPC11, ANAPC13, ANAPC16, ANAPC2, ANKRD11, ANKRD13B, ANKRD27, ANKRD46, ANKRD50, ANKRD52, ANKS4B, ANO8, ANO9, ANP32E, ANPEP, ANXA1, ANXA6, ANXA7, AOX1, AP1AR, AP1M2, AP1S3, AP2B1, AP3M1, APBA2, APBB1, APBB1IP, APBB3, APEH, APH1B, API5, APLP1, APOL1, APOL2, APPBP2, APPL2, ARAP2, ARC, ARFIP1, ARHGAP18, ARHGAP21, ARHGAP27, ARHGAP31, ARHGEF10L, ARHGEF16, ARHGEF17, ARHGEF28, ARHGEF9, ARID3A, ARID3B, ARID5B, ARK2N, ARL4C, ARL5B, ARL8A, ARMC8, ARMC9, ARPC1A, ARPC5, ARVCF, ASB13, ASCC2, ASF1B, ASH1L, ASPH, ATF1, ATF6, ATG4D, ATL2, ATP10A, ATP11C, ATP13A3, ATP1A1, ATP1B1, ATP1B3, ATP2A2, ATP2B1, ATP2B4, ATP5PB, ATP6V0A4, ATP6V0B, ATP6V0D1, ATP8A1, ATP8A2, ATPSCKMT, ATRNL1, ATXN7L3B, AUP1, AVL9, AZIN1, B4GALNT1, B4GALNT4, B4GALT4, B4GALT5, BACE1, BAG5, BAHD1, BAK1, BAMBI, BARD1, BAX, BBS10, BCAR1, BCAS2, BCHE, BCL2L1, BCL2L11, BCL2L12, BCL2L13, BCL7B, BDNF, BECN1, BFSP1, BICD2, BICRA, BIN1, BIN3, BIRC3, BIRC5, BKGD, BLTP2, BMP2K, BMPR1A, BMS1, BNIP2, BNIP3, BORCS7, BPNT2, BRCC3, BRD10, BRD2, BRD3, BRD3OS, BRD7, BRI3BP, BRINP1, BRINP2, BRMS1L, BRPF1, BST2, BTBD3, BTBD7, BTC, BTD, BTN3A2, BTN3A3, C19orf12, C1QTNF6, C1orf21, C21orf91, C2CD2, C2CD5, C2orf76, C6orf62, C8orf82, C9orf78, CA13, CA2, CABIN1, CABLES2, CACFD1, CACUL1, CADM1, CALD1, CALR, CAMK2G, CAMKK1, CAMLG, CAMSAP3, CANT1, CAP2, CAPZA1, CAPZA2, CARD10, CARD11, CARD19, CARMIL1, CASC3, CASP3, CASP7, CATSPER1, CAV1, CAVIN2, CBFB, CBS, CBX3, CBX5, CBX6, CBY1, CCDC102A, CCDC12, CCDC127, CCDC149, CCDC32, CCDC43, CCDC68, CCDC74A, CCDC80, CCDC88A, CCDC9, CCDC92, CCL5, CCN2, CCND1, CCNJ, CCNY, CCSAP, CCT5, CD163L1, CD164, CD46, CD58, CD59, CD70, CD82, CD83, CD99L2, CDC42, CDC42EP2, CDC42SE2, CDC50A, CDC73, CDCA8, CDH16, CDHR2, CDIPT, CDK12, CDK14, CDK16, CDK6, CDK9, CDKN1B, CDKN1C, CDKN2C, CDR2L, CDS2, CEACAM19, CEBPZOS, CELSR1, CENPA, CENPF, CENPL, CENPM, CENPQ, CEP120, CEP126, CEP164, CEP170, CEP20, CEP89, CEP97, CERCAM, CFAP184, CFAP221, CFAP263, CFAP36, CFAP97, CGB5, CGB7, CGB8, CGN, CGNL1, CHCHD6, CHCHD7, CHD3, CHD8, CHMP1A, CHMP5, CHST14, CHST15, CHST2, CHST3, CHST7, CHSY1, CIAO2B, CIDEC, CILK1, CIMAP3, CIRSR, CISD1, CISH, CITED2, CKAP4, CKAP5, CKS2, CLBA1, CLCN2, CLCN5, CLDN4, CLHC1, CLINT1, CLIP1, CLIP2, CLN8, CLOCK, CLSPN, CLTB, CMPK2, CMTM4, CMTM7, CMTR1, CMTR2, CNIH3, CNNM3, CNNM4, CNOT11, CNTNAP3B, COA7, COG2, COG4, COL12A1, COL4A5, COL5A2, COL6A2, COL6A3, COMMD2, COMMD3, COMMD9, COPE, COPS9, COQ4, COQ8A, COX18, COX19, CPD, CPEB4, CPLX1, CPNE1, CPNE2, CPS1, CPSF3, CREB1, CREB3, CREB3L2, CREB5, CREBL2, CRELD2, CRIM1, CRMP1, CRY2, CRYAB, CSF1, CSK, CSNK2A2, CSRNP1, CSTPP1, CTC1, CTDSPL, CTIF, CTNNAL1, CTNNB1, CTNNBIP1, CTNND1, CTR9, CTSA, CTSV, CTTN, CTXN1, CUL4B, CUX1, CWC27, CX3CL1, CXADR, CXXC5, CYB5A, CYB5R5, CYP1B1, CYP27B1, CYP4F11, CYREN, CYRIA, CYRIB, CYTH1, CZIB, DAGLA, DBN1, DCAF12, DCAF5, DCAF6, DCBLD2, DCDC2, DCP1A, DCPH1, DCTD, DCTN1, DCTPP1, DCUN1D1, DDAH1, DDB2, DDC, DDHD2, DDI2, DDOST, DDX10, DDX24, DDX60, DDX60L, DEK, DENND3, DENND4A, DENND5A, DENR, DEPDC5, DESI1, DGKD, DGKH, DHPS, DHRS13, DHX15, DHX37, DHX58, DICER1, DIP2C, DIPK2A, DIS3L2, DIXDC1, DKK3, DLG4, DLG5, DMXL1, DNA2, DNAJA1, DNAJC27, DNAJC6, DNAJC9, DNAL1, DNM3, DOCK2, DOCK4, DOLK, DPCD, DPH3, DPP4, DPY19L1, DPY30, DPYD, DRC4, DRC9, DROSHA, DSCC1, DSE, DTNA, DTX3L, DUS1L, DUSP14, DUSP2, DUSP23, DUSP3, DUSP4, DUSP5, DUSP6, DUSP8, DYM, DYNC2LI1, DYNLT3, DYRK2, DZIP1L, DZIP3, E2F3, E2F5, ECE1, ECE2, ECHDC1, ECI1, ECM1, EDA2R, EDAR, EDC3, EEF1A2, EEIG1, EFCAB14, EFHC1, EFNA5, EFR3B, EGFR, EHD2, EIF2AK2, EIF2AK3, EIF3B, EIF3F, EIF4EBP2, EIF4G2, EIF5, EIF5A2, ELAPOR1, ELF2, ELF4, ELFN2, ELK3, ELMOD2, ELOA, ELOVL6, ELP3, EMC2, EMC6, EMSY, EMX1, ENC1, ENDOV, ENOSF1, ENPP4, ENSA, ENTREP3, EOGT, EPB41L1, EPB41L2, EPB41L4B, EPDR1, EPHA2, EPHB1, EPHB2, EPN1, EPS8L3, EPSTI1, ERBB2, ERFE, ERLIN1, ERO1A, ERRFI1, ETAA1, ETFRF1, ETNK1, EVA1A, EVA1B, EVC, EVI5, EXOC4, EXOC5, EXOC7, EXT1, EXTL3, F2RL1, FA2H, FAABTP, FADS2, FAH, FAIM, FAM110B, FAM111B, FAM168B, FAM171A1, FAM174C, FAM20B, FAM216A, FAM217B, FAM222B, FAM227A, FAM234B, FAM32A, FAM3A, FAM3C, FAM81A, FAM89A, FANK1, FARP1, FBF1, FBXL14, FBXL19, FBXO22, FBXO28, FBXO32, FBXO36, FBXO45, FBXW8, FBXW9, FCHO2, FDXR, FECH, FEM1C, FGB, FGD1, FGD4, FGD6, FGF2, FGFR3, FHIP1A, FHIP2B, FHL3, FITM2, FJX1, FKBP14, FKRP, FLCN, FLG, FMN1, FMO1, FNBP1, FNBP1L, FOSB, FOXA1, FOXC1, FOXC2, FOXJ2, FOXK2, FOXN2, FOXO1, FOXP4, FRMD5, FRMD6, FRMD8, FSCN1, FSTL1, FTO, FUCA2, FUNDC2, FUS, FXYD2, FXYD5, FZD1, FZD2, FZD5, FZD8, G3BP2, GABRB1, GALE, GALM, GALNT10, GALNT12, GALNT9, GAN, GANAB, GAS2L3, GAS6, GATA6, GATAD2A, GBA1, GBF1, GBP1, GCH1, GCKR, GCNT2, GDA, GDI1, GFER, GFM2, GFOD2, GFPT1, GFUS, GGA2, GGT1, GID8, GIGYF2, GINS2, GLCE, GLE1, GLI2, GLI3, GLRX5, GLUD1, GLUL, GLYCTK, GNA11, GNA13, GNAI1, GNAI2, GNG11, GNPDA1, GNPNAT1, GOLGA2, GOLGA3, GOLIM4, GOT1, GPAA1, GPAT3, GPATCH3, GPCPD1, GPN3, GPR137B, GPR137C, GPR180, GPR63, GPR87, GPRC5A, GPRC5B, GPRC5C, GPS2, GPT2, GPX8, GRAMD2B, GRIN2B, GRIPAP1, GRPEL2, GSDME, GSKIP, GSR, GSTM4, GSTZ1, GTF2E1, GTF2F2, GTF2H1, GTF2H3, GTF3A, GTF3C1, GTF3C5, GTPBP4, GTPBP6, GUCY1A1, GUCY1B1, GXYLT1, GYS1, H2AZ2, H2BC5, HABP4, HACE1, HARS1, HAS3, HAUS6, HAVCR1, HBEGF, HCFC2, HDAC1, HDAC4, HDAC7, HDAC9, HDGFL2, HDIP1, HEBP1, HECTD2, HECTD3, HEG1, HELZ2, HERC5, HERC6, HES6, HEY1, HHLA2, HIC1, HIC2, HIVEP2, HK2, HLA-B, HLA-C, HLA-DMB, HLX, HMG20A, HMG20B, HMGA2, HMGB1, HMGN3, HNF1A, HNRNPA0, HNRNPA1L2, HNRNPM, HOGA1, HOOK1, HOXA10, HPGD, HPS4, HRNR, HS3ST3A1, HS6ST1, HSD17B7, HSDL2, HSP90B1, HTATIP2, HTR1D, HTRA2, HTT, HYDIN, IBTK, ICMT, IDH1, IDI1, IDUA, IER2, IER3IP1, IER5, IFI16, IFI35, IFI44, IFI44L, IFI6, IFIH1, IFIT1, IFIT2, IFIT3, IFIT5, IFITM3, IFT140, IFT22, IFT27, IFT43, IFT52, IFT54, IFT57, IGF1R, IGF2BP3, IGF2R, IGFBP6, IGSF3, IGSF8, IKBIP, IKZF4, IL17RC, IL20RB, IL31RA, IL32, IL4R, IL6R, IL6ST, INO80D, INSIG2, INSR, IPMK, IPO13, IQCE, IQGAP2, IQSEC1, IRF2BP2, IRF7, IRGQ, ISCU, ISG15, ISG20, ISG20L2, ISOC1, ITGA2, ITGAV, ITGB4, ITPK1, ITPKA, IVD, IWS1, JADE1, JAK1, JARID2, JOSD1, JOSD2, JPH1, JUND, KANK1, KANTR, KARS1, KATNB1, KCNF1, KCNK1, KCNV1, KCTD11, KCTD17, KCTD3, KCTD9, KDELR1, KDM1B, KDM2A, KDM2B, KDSR, KGD4, KIAA0040, KIAA1958, KIF13B, KIF17, KIF1C, KIF3B, KIF3C, KIF9, KIFBP, KIFC3, KLF12, KLF2, KLF7, KLHDC10, KLHDC3, KLHL15, KLHL18, KLHL2, KLHL28, KNOP1, KPNA1, KPNB1, KRABD3, KRABD5, KRT7, LAMA5, LAMB1, LAMB2, LAMC1, LAMP2, LAMTOR1, LAMTOR4, LAP3, LAPTM4A, LAPTM5, LASP1NB, LATS2, LBH, LCORL, LDOC1, LEMD3, LEPR, LEPROTL1, LGALS3BP, LHX1, LIFR, LIMK1, LIMS2, LIN7C, LIPG, LMBR1L, LMCD1, LMNB1, LONP1, LOXL2, LPCAT1, LPGAT1, LPP, LPXN, LRATD2, LRCH1, LRIG1, LRPAP1, LRRC1, LRRC23, LRRC40, LRRC58, LRRC61, LRRC75B, LRRC8B, LRRCC1, LRSAM1, LSAMP, LSM1, LSM14B, LTBP1, LTBP2, LTN1, LUC7L, LURAP1L, LYPD1, LYSMD3, LYSMD4, MAB21L4, MAD1L1, MAF, MAGEF1, MAL2, MAML3, MAMLD1, MAN1A1, MAN1A2, MAP1B, MAP1S, MAP2K6, MAP3K1, MAP3K21, MAP3K3, MAP4K3, MAP4K4, MAP7D1, MAPK1, MAPK10, MAPK14, MAPK6, MAPK8, MAPK8IP3, MAPKAPK2, MAPKBP1, MAPRE2, MAPT, MARS2, MARVELD1, MARVELD2, MAT2A, MAVS, MBD6, MBTPS1, MBTPS2, MCL1, MCTP1, MCU, MCUR1, MDH1B, MDM4, ME1, MECP2, MED11, MED20, MED9, MEGF9, MESD, METRNL, METTL1, METTL17, METTL21A, MEX3A, MEX3D, MFAP3, MFAP3L, MFGE8, MFN1, MGLL, MGMT, MIA2, MIB1, MICAL2, MIDEAS, MIER3, MIGA1, MIMS2, MIOX, MIS12, MIS18A, MISP, MLST8, MMAA, MMACHC, MMD, MMP24, MMS19, MNX1, MOB1B, MOB3B, MOB3C, MOB4, MOCS1, MOK, MORN1, MOXD1, MPC1, MPDU1, MPP2, MPP7, MPV17L2, MPZL1, MRC2, MREG, MRFAP1, MRFAP1L1, MRI1, MRPL32, MRPL34, MRPL36, MRPL48, MRPS18C, MRPS34, MRPS35, MRS2, MRTFA, MSI2, MSMO1, MSRB3, MTA1, MTFR1, MTHFR, MTM1, MTMR1, MTMR4, MTR, MTRR, MTSS2, MTX1, MX1, MX2, MXD1, MXD3, MXI1, MYADM, MYBL1, MYEF2, MYH9, MYLK, MYO5A, MYO6, MYO9B, MYOF, MYOM3, MYPN, MYPOP, MZT1, N4BP3, NAA20, NAAA, NACC1, NACC2, NAGK, NALF1, NANOS1, NAP1L1, NAPA, NAPEPLD, NASP, NATD1, NAV3, NAXE, NBL1, NBPF9, NBR1, NCALD, NCEH1, NCOA2, NCOA5, NCOA6, NCOR2, NCSTN, NDRG2, NDST1, NDUFA12, NDUFA6, NDUFA8, NDUFB5, NDUFB9, NDUFS2, NDUFS8, NDUFV2, NEB, NECAP1, NEFL, NEIL3, NEK4, NELFB, NENF, NEU1, NEXN, NFE2L1, NFE2L3, NFIL3, NFKB2, NFKBIA, NFKBIB, NFKBIE, NFYB, NFYC, NHERF1, NHLRC2, NHSL3, NID1, NIN, NINJ1, NIPA1, NLGN2, NLRC5, NMI, NMT1, NNT, NOAZFP, NOL10, NOLC1, NOMO1, NOMO2, NOP53, NOSIP, NOTCH2, NPC2, NPNT, NPR2, NPR3, NPRL3, NPTX1, NPTXR, NPY1R, NQO2, NR0B2, NRARP, NREP, NRG1, NRP2, NSMAF, NSMCE4A, NT5DC1, NT5E, NTN4, NTNG1, NUBP1, NUBPL, NUCB2, NUCKS1, NUDC, NUDCD3, NUDT15, NUDT16, NUDT22, NUF2, NUFIP2, NUMBL, OAF, OAS1, OAS2, OAS3, OASL, OAZ2, ODR4, OGFR, OGG1, OPA1, ORAI1, ORMDL3, OSBPL5, OSCP1, OSTF1, OTUB2, OTUD4, OTULIN, OVGP1, P2RY1, P3H2, P3H4, P4HA1, P4HA2, P4HB, PACC1, PACSIN2, PADI1, PADI3, PAFAH1B2, PAK2, PALM, PANK3, PANX1, PANX2, PAPLN, PAPPA2, PAQR3, PARD6B, PARP1, PARP10, PARP14, PARP9, PAX6, PAX8, PBDC1, PBK, PCBP1, PCGF6, PCK2, PCNX3, PCSK5, PCYT1A, PDCD6, PDCD7, PDE8A, PDE9A, PDIA3, PDIA5, PDLIM2, PDP2, PDPK1, PDS5A, PDSS1, PDSS2, PDZK1, PDZK1IP1, PEA15, PECR, PEPD, PER1, PERP, PET117, PEX11B, PEX12, PEX19, PEX6, PGGT1B, PGM2, PGP, PGRMC2, PHACTR4, PHAX, PHETA1, PHF11, PHF5A, PHTF1, PICALM, PIERCE1, PIGH, PIGM, PIGW, PIK3AP1, PIK3C2A, PIK3CB, PIK3R1, PIP4K2A, PIP4K2B, PIP4K2C, PIP4P1, PIP5K1A, PIR, PISD, PITHD1, PITX2, PKD1, PKD2, PKIA, PKIB, PKLR, PKN1, PKP3, PLA2G12A, PLA2G15, PLAG1, PLAGL2, PLCB4, PLCD3, PLCL2, PLEC, PLEKHA1, PLEKHA4, PLEKHB2, PLEKHF2, PLEKHG5, PLEKHH2, PLEKHM2, PLIN3, PLPP2, PLPP3, PLPP4, PLRG1, PLSCR4, PLXNA1, PLXND1, PM20D2, PMAIP1, PMPCA, PMVK, PNKD, PNMA1, PNMA2, PNPLA8, PNPO, PNPT1, PODXL, PODXL2, POFUT4, POLM, POLR2C, POLR2D, POLR3H, POMGNT1, POMT2, PPARG, PPARGC1A, PPIB, PPIG, PPIL2, PPIP5K2, PPM1B, PPM1K, PPME1, PPP1R14B, PPP1R15A, PPP1R18, PPP1R3D, PPP1R8, PPP1R9B, PPP2CB, PPP2R1B, PPP2R2A, PPP2R3A, PPP2R5D, PPP6R2, PPT1, PRDM8, PRDX3, PRDX4, PRELID2, PREX1, PRICKLE1, PRICKLE2, PRKACB, PRKCI, PRKCSH, PRKX, PRMT2IP, PRMT6, PROCR, PRODH2, PROSER1, PRPF19, PRPF31, PRPF40A, PRPSAP2, PRR16, PRR5L, PRSS23, PRSS8, PSIP1, PSKH1, PSMB8, PSMC3, PSMD13, PSME1, PSPC1, PTAR1, PTBP2, PTBP3, PTCHD4, PTER, PTGES2, PTHLH, PTMS, PTP4A1, PTP4A2, PTPN11, PTPN3, PTPN9, PTPRJ, PTPRU, PTX3, PUDP, PVR, PWWP2A, QSOX1, R3HCC1, RAB11B, RAB11FIP2, RAB18, RAB20, RAB21, RAB28, RAB36, RAB3GAP1, RAB3IP, RAB40C, RAB5A, RAB8A, RAB8B, RAB9B, RABEP2, RABL2B, RABL6, RAC1, RAD23A, RAD50, RALGAPA2, RAMAC, RAPGEF1, RAPGEF5, RAPGEFL1, RARG, RASA1, RASA3, RASEF, RASSF10, RASSF2, RASSF8, RBBP4, RBBP8, RBM12B, RBM14, RBM15, RBM15B, RBM24, RBM33, RBM43, RBM47, RBM7, RBMS1, RBMS2, RBMS3, RBMXL1, RCC1L, RCC2, RCCD1, RCE1, REC8, REEP5, RERE, RFFL, RGS14, RGS17, RGS19, RGS20, RGS22, RHBDF1, RHEB, RHOB, RHOQ, RHOT1, RHOU, RHPN1, RHPN2, RIGI, RIMKLA, RIMS2, RIPOR3, RIT1, RMDN1, RMND5A, RNASET2, RNF115, RNF13, RNF146, RNF157, RNF169, RNF182, RNF207, RNF213, RNF38, RNMT, RNPS1, RO60, ROM1, ROR1, RPL11, RPL22L1, RPL26L1, RPN1, RPS26, RPS27L, RPS6KA3, RPS6KA5, RPS6KB1, RPUSD1, RRAD, RRAGD, RRBP1, RREB1, RRM2, RRN3, RRP15, RSAD2, RTCB, RTF1, RTKN, RTL8A, RTL8C, RUFY3, RUNX2, RUSC2, RXRB, RYR2, RYR3, S100A10, S100PBP, SACM1L, SAE1, SALL1, SAMD15, SAMD5, SAMD9, SAMD9L, SAMHD1, SAMTOR, SAPCD2, SART1, SATB1, SBDS, SCAND1, SCARA3, SCART1, SCFD2, SCML1, SCOC, SDC1, SDC2, SDC4, SDCBP, SDCCAG8, SDF4, SDHB, SEC13, SEC23A, SECISBP2, SEL1L3, SELENOT, SEMA4D, SEMA5A, SEMA6C, SEPHS1, SEPHS2, SERPINB6, SERPINB7, SERPINE1, SERPINE2, SERPINH1, SERTAD2, SESTD1, SETD3, SETD7, SF3A3, SF3B2, SF3B6, SFT2D2, SGCE, SGK1, SGMS2, SGPP1, SH2B1, SH2B2, SH2B3, SH3BGRL2, SH3BGRL3, SH3BP2, SH3TC1, SHANK2, SHC1, SHFL, SHISA5, SHLD2, SHMT1, SHQ1, SIKE1, SIL1, SINHCAF, SIPA1L1, SIRT1, SIRT5, SIRT6, SKA2, SKI, SKIC3, SKP1, SLAIN1, SLC10A7, SLC12A4, SLC12A7, SLC12A8, SLC16A13, SLC16A5, SLC17A4, SLC19A2, SLC1A1, SLC22A3, SLC22A5, SLC24A1, SLC25A10, SLC25A11, SLC25A22, SLC25A3, SLC25A30, SLC25A39, SLC25A4, SLC25A45, SLC26A1, SLC26A11, SLC26A7, SLC2A6, SLC30A7, SLC33A1, SLC35A2, SLC35A4, SLC35D2, SLC35F6, SLC35G1, SLC36A1, SLC38A6, SLC39A10, SLC39A7, SLC3A2, SLC43A2, SLC45A4, SLC4A1AP, SLC5A10, SLC5A11, SLC66A2, SLC6A12, SLC6A13, SLC6A17, SLFN13, SLIT3, SLK, SMAD3, SMAD5, SMAD9, SMARCC1, SMARCE1, SMIM29, SMTN, SMTNL2, SMU1, SMYD2, SMYD5, SND1, SNN, SNRK, SNRPG, SNX19, SNX25, SNX29, SNX30, SNX9, SOAT1, SORBS1, SOX12, SOX6, SOX9, SP100, SP110, SP140, SP140L, SPACA9, SPAG9, SPATA13, SPATA20, SPDL1, SPECC1, SPEF1, SPHK1, SPINDOC, SPIRE1, SPNS2, SPOCK1, SPOP, SPPL2A, SPTAN1, SPTBN2, SQSTM1, SREK1IP1, SRP19, SRP54, SRXN1, SS18L2, SSH1, SSR2, SSU72, ST13, ST3GAL1, ST6GAL1, ST6GALNAC4, ST7L, STAMBP, STAP2, STARD13, STARD3NL, STARD4, STAT1, STEAP1, STIM2, STK17B, STK25, STK3, STK33, STK36, STK4, STK40, STS, STX12, STX2, STX3, STXBP4, STYXL1, SUGP1, SULF2, SUMF1, SUMO2, SUPT16H, SUPT3H, SURF4, SVIL, SYDE1, SYNGR2, SYNPO, SYT15, SYTL2, TAB3, TACC1, TACC3, TADA2B, TAF13, TAF15, TAF3, TAF6L, TAF9, TAP1, TARBP1, TARS2, TASOR, TBC1D10B, TBC1D14, TBC1D15, TBC1D20, TBC1D8, TBC1D9, TBC1D9B, TBCEL, TBL1XR1, TBL2, TCEAL3, TCF7L1, TCOF1, TCTN1, TCTN2, TDRD3, TDRD7, TDRP, TEAD3, TEAD4, TECPR2, TERF2IP, TESK1, TET1, TEX2, TFRC, TGFA, TGFB1, TGFBR2, TGIF1, TGOLN2, THAP10, THBS1, THOC7, THSD1, THSD7A, TIFA, TIMD4, TIMM17A, TIMM17B, TIMP2, TIPARP, TK2, TLE4, TLE5, TLK2, TLN1, TLNRD1, TM4SF1, TM4SF18, TM4SF19, TM7SF3, TMC7, TMCC1, TMCC3, TMED2, TMED4, TMED5, TMED9, TMEM120A, TMEM120B, TMEM131, TMEM139, TMEM150C, TMEM163, TMEM164, TMEM165, TMEM167A, TMEM168, TMEM17, TMEM170A, TMEM18, TMEM181, TMEM184B, TMEM185B, TMEM219, TMEM242, TMEM243, TMEM245, TMEM38B, TMEM41A, TMEM64, TMEM67, TMEM70, TMEM87A, TMF1, TMPO, TMTC4, TMX1, TMX2, TMX3, TNFAIP1, TNFRSF11A, TNFRSF1A, TNFRSF9, TNFSF9, TNIK, TNPO1, TNRC18, TNRC6A, TNRC6B, TNS2, TOMM22, TOMM34, TOMM70, TOP1MT, TOR3A, TOR4A, TOX3, TP53INP2, TPCN1, TPK1, TPM1, TPM4, TPMT, TPRG1L, TPRN, TRADD, TRAF3, TRAF3IP2, TRAF7, TRAM2, TRANK1, TRAPPC12, TRAPPC14, TRDMT1, TREH, TRERF1, TRIB1, TRIB3, TRIM14, TRIM21, TRIM22, TRIM26, TRIM38, TRIM47, TRIM5, TRIM55, TRIM56, TRIM59, TRIM66, TRIOBP, TRIP6, TRMT9B, TRNP1, TRPC4, TRPC4AP, TRPV4, TRUB1, TSPAN17, TSPYL4, TTC17, TTC27, TTC33, TTC38, TTLL11, TTYH3, TUBA4A, TUBB2A, TUBB4B, TUBE1, TUFT1, TVP23B, TXLNA, TXN2, TXNDC12, TXNDC5, TXNRD1, TXNRD3, TYRO3, UAP1L1, UBA7, UBALD1, UBALD2, UBE2I, UBE2L6, UBE2Q2, UBE2W, UBE3A, UBFD1, UBN1, UBN2, UBP1, UEVLD, UGCG, UGDH, UGP2, UGT1A6, UGT2A3, UGT8, UHMK1, UIMC1, ULK1, ULK3, UMAD1, UNC45A, UNC93A, UPK1B, UQCC1, URGCP, USB1, USP10, USP13, USP18, USP31, USP40, USP42, USP45, USP5, VAMP1, VANGL1, VASH2, VASN, VASP, VAT1, VAV3, VCPIP1, VDAC1, VDR, VEGFB, VEPH1, VGF, VGLL4, VIL1, VLDLR, VMA22, VNN2, VOPP1, VPS13A, VPS25, VPS39, VPS53, VRK3, VSIG10, VSTM4, WASF1, WASL, WBP11, WBP1L, WBP4, WDFY1, WDR1, WDR37, WDR41, WDR54, WDR81, WDR82, WDSUB1, WDTC1, WIPI2, WNK4, WRNIP1, WTIP, WWC2, WWP1, WWP2, XAF1, XIAP, XPC, XPR1, XRCC4, YAP1, YEATS4, YOD1, YRDC, YTHDF2, YTHDF3, YY1AP1, ZBED1, ZBED11, ZBED2, ZBED3, ZBED4, ZBTB34, ZBTB37, ZBTB39, ZBTB4, ZBTB41, ZBTB44, ZBTB7C, ZC3H10, ZCCHC2, ZCCHC24, ZCCHC3, ZDHHC11, ZDHHC16, ZDHHC18, ZDHHC20, ZDHHC23, ZDHHC3, ZDHHC5, ZDHHC9, ZEB2, ZER1, ZFAND6, ZFP36, ZFP36L2, ZFP90, ZFYVE21, ZFYVE28, ZKSCAN1, ZKSCAN2, ZKSCAN5, ZMAT4, ZMIZ1, ZMYM3, ZNF106, ZNF134, ZNF146, ZNF148, ZNF180, ZNF182, ZNF184, ZNF197, ZNF202, ZNF212, ZNF219, ZNF227, ZNF26, ZNF263, ZNF267, ZNF268, ZNF274, ZNF287, ZNF292, ZNF317, ZNF33B, ZNF354A, ZNF37A, ZNF395, ZNF41, ZNF445, ZNF45, ZNF468, ZNF469, ZNF511, ZNF544, ZNF551, ZNF559, ZNF579, ZNF580, ZNF585B, ZNF616, ZNF618, ZNF622, ZNF629, ZNF664, ZNF675, ZNF678, ZNF680, ZNF695, ZNF697, ZNF707, ZNF714, ZNF76, ZNF761, ZNF765, ZNF766, ZNF813, ZNF83, ZNF84, ZNF845, ZNF875, ZNFX1, ZNG1A, ZNHIT6, ZNRF1, ZNRF2, ZNRF3, ZSCAN29, ZSCAN30, ZSCAN31, ZSCAN9, ZSWIM6, ZSWIM8, ZSWIM9, ZW10, ZWINT, ZYG11A
